Paper: PMC10168203
Source: Rummagene, which extracts columns of genes from supplementary tables. Genes are given as human symbols even where the study used another organism, and not in the table's order.

Column: media-2.xlsx-Table_S8-Table_S8_Differential_gene_expression_CD3_T_cell_-_classical_monocyte_complexes_versus_artifical_T_cell-Monocyte_complexes
Genes (579): ABRACL, ACAP2, ACTB, ACTG1, ACTR2, ACTR3, AGTPBP1, AGTRAP, AHNAK, AIF1, AKAP13, ALDOA, ANXA1, ANXA2, ANXA5, AOAH, AP1S2, AP2S1, APLP2, APOO, APRT, ARF1, ARF5, ARHGAP15, ARHGAP26, ARHGDIB, ARL4C, ARL6IP4, ARL6IP5, ARPC1B, ARPC2, ARPC3, ARPC4, ARPC5, ASAH1, ATP2B1, ATP5F1D, ATP5F1E, ATP5MC2, ATP5MC3, ATP5ME, ATP5MF, ATP5MG, ATP5MJ, ATP5MK, ATP5PD, ATP5PF, ATP5PO, ATP6V0B, ATP6V0C, ATP6V0E1, ATP6V1F, ATP6V1G1, B2M, BBLN, BLOC1S1, BLVRB, BRI3, BTF3, BTG1, C11orf58, C12orf57, C1orf162, CALM1, CALM2, CANX, CAP1, CAPG, CAPZB, CARD16, CAST, CBX3, CCL5, CCNI, CD14, CD2, CD302, CD37, CD3D, CD3E, CD3G, CD44, CD48, CD52, CD53, CD55, CD68, CD74, CD8B, CD99, CDC42, CEBPB, CEBPD, CELF2, CFD, CFL1, CHCHD2, CIRBP, CKLF, CLEC12A, CLEC7A, CLIC1, CNBP, COMMD6, CORO1A, COTL1, COX4I1, COX5B, COX6A1, COX6B1, COX6C, COX7A2, COX7B, COX7C, COX8A, COXFA4, CRIP1, CROCC, CSDE1, CSNK2B, CST3, CST7, CSTA, CSTB, CTSD, CTSS, CYBA, CYBB, CYRIB, DAZAP2, DBI, DDX21, DDX5, DEK, DHFR, DMXL2, DNAJC8, DOCK2, DOCK8, DPYD, DUSP1, DUSP2, DUSP6, EDF1, EEF1A1, EEF1B2, EEF1D, EEF1G, EEF2, EFHD2, EIF1, EIF3E, EIF3F, EIF3H, EIF3K, EIF4A1, EIF4G2, ELF1, ELOB, EMP3, ENO1, ERP29, ETS1, EVI2B, FAM107B, FAU, FCER1G, FCN1, FGL2, FKBP1A, FLNA, FOS, FOXP1, FTH1, FTL, FXYD5, FYB1, FYN, GABARAP, GAPDH, GLIPR1, GLRX, GMFG, GNAI2, GNAS, GNG5, GNLY, GPSM3, GPX4, GRB2, GRN, GSTK1, GSTP1, GUK1, GZMA, GZMH, H1-10, H3-3A, H3-3B, HADHA, HCLS1, HCST, HEBP2, HIF1A, HIGD2A, HINT1, HLA-A, HLA-B, HLA-C, HLA-DPA1, HLA-DPB1, HLA-DRA, HLA-DRB1, HLA-DRB5, HLA-E, HMGB1, HMGN2, HNRNPA1, HNRNPA2B1, HNRNPA3, HNRNPDL, HNRNPK, HNRNPU, HP1BP3, HSP90AA1, HSP90AB1, HSP90B1, HSPA8, IER2, IFI30, IFITM1, IFITM2, IL2RG, IL32, IL7R, IQGAP1, IRF1, ITGB1, ITGB2, ITM2B, JAK1, JMJD1C, JUN, JUNB, JUND, KLF10, KLF2, KLF6, KRT10, KRTCAP2, LAMTOR1, LAMTOR4, LAPTM5, LCP1, LDHB, LGALS1, LGALS2, LGALS3, LIMD2, LRRFIP1, LSM7, LSP1, LST1, LTA4H, LYN, LYST, LYZ, MAP1LC3B, MBNL1, MBP, MCL1, MED13L, MICOS10, MIF, MNDA, MOB1A, MORF4L1, MS4A6A, MSN, MT-ATP6, MT-CO1, MT-CO2, MT-CO3, MT-CYB, MT-ND1, MT-ND2, MT-ND3, MT-ND4, MT-ND4L, MT-ND5, MT2A, MTDH, MYADM, MYH9, MYL12A, MYL12B, MYL6, MYO1F, MZT2B, NACA, NAMPT, NAP1L1, NCF1, NDUFA1, NDUFA11, NDUFA13, NDUFA3, NDUFB1, NDUFB11, NDUFB2, NDUFB9, NDUFC2, NDUFS5, NEDD8, NFKBIA, NICOL1, NKG7, NME2, NOP10, NPC2, NPM1, NSA2, NUCLEOLIN, OAZ1, OOEP, OST4, PA2G4, PABPC1, PAIP2, PAK2, PARK7, PCBP1, PCBP2, PDIA3, PET100, PFDN5, PFN1, PGK1, PGLS, PICALM, PKM, PLBD1, PLEK, PLXDC2, PNRC1, POLR2L, POMP, PPDPF, PPIA, PPIB, PPP1R15A, PRELID1, PRKCB, PRR13, PSAP, PSMA7, PSMB9, PSME1, PSME2, PTGES3, PTMA, PTP4A2, PTPRC, PTPRCAP, PTPRE, PYCARD, QKI, RAB31, RABAC1, RAC1, RAC2, RACK1, RAP1B, RBFOX2, RBM3, RBM39, RGS10, RHOA, RHOG, RIPOR2, RNASEK, RNF130, RNF213, ROMO1, RPL10, RPL10A, RPL11, RPL12, RPL13, RPL13A, RPL14, RPL15, RPL17, RPL18, RPL18A, RPL19, RPL21, RPL22, RPL23, RPL23A, RPL24, RPL26, RPL27, RPL27A, RPL28, RPL29, RPL3, RPL30, RPL31, RPL32, RPL34, RPL35, RPL35A, RPL36, RPL36A, RPL36AL, RPL37, RPL37A, RPL38, RPL39, RPL4, RPL41, RPL5, RPL6, RPL7, RPL7A, RPL8, RPL9, RPLP0, RPLP1, RPLP2, RPS11, RPS12, RPS13, RPS14, RPS15, RPS15A, RPS16, RPS17, RPS18, RPS19, RPS2, RPS20, RPS21, RPS23, RPS24, RPS25, RPS26, RPS27, RPS27A, RPS28, RPS29, RPS3, RPS3A, RPS4X, RPS4Y1, RPS5, RPS6, RPS7, RPS8, RPS9, RPSA, S100A10, S100A11, S100A12, S100A4, S100A6, S100A8, S100A9, SAMHD1, SARAF, SAT1, SCAF11, SDCBP, SEC11A, SEC61B, SEC61G, SEC62, SELL, SEM1, SEPTIN7, SERBP1, SERF2, SERP1, SERPINA1, SERPINB1, SET, SF1, SH3BGRL, SH3BGRL3, SH3KBP1, SIK3, SKP1, SLC25A3, SLC25A5, SLC25A6, SLC2A3, SMAP2, SMCHD1, SMDT1, SNRPD2, SNX3, SOD2, SON, SPCS1, SPI1, SRGN, SRP14, SRRM1, SRRM2, SRSF5, SSR2, SSR4, ST13, STK17B, STMP1, STXBP2, SUB1, SUMO2, SYF2, TAF10, TAGLN2, TALDO1, TBCA, TCEA1, TGFB1, TIMP1, TKT, TLE5, TLN1, TMA7, TMBIM6, TMEM176B, TMEM258, TMEM50A, TMSB10, TMSB4X, TNFSF13B, TOMM6, TOMM7, TPI1, TPM3, TPT1, TRAPPC5, TRIR, TSC22D3, TSPO, TXNIP, TYMP, TYROBP, UBA52, UBB, UBC, UBE2D3, UBE2V1, UBL5, UCP2, UQCR10, UQCR11, UQCRB, UQCRH, UQCRQ, USP15, USP3, VAMP2, VAMP8, VCAN, VIM, VSIR, WDR74, WDR83OS, YBX1, YPEL3, YWHAB, YWHAZ, ZEB2, ZFP36, ZFP36L2, ZYX
